Paper: PMC6363264
Gene lists read by software from the paper's tables and supplementary files (Rummagene). Names were converted to human gene symbols, whatever the organism studied; row order is not kept.

Column: main.nxml--Gene
Caption: in some of the cases without compromising immunity to other pathogens (examples found in **Table 2**)  Genetic mutations leading to increase susceptibility to herpes simplex encephalitis HSE [[21], [22], [23], [24], [25], [26], [27], [28], [29], [30], [31], [32], [33]]IKBKG (NEMO)TLR3TRAF3TBK1IRF3STAT1TRIFUNC93B1
Genes (7): IRF3 STAT1 TBK1 TICAM1 TLR3 TRAF3 UNC93B1
